Gene lists read by software from the paper's tables and supplementary files (Rummagene). Names were converted to human gene symbols, whatever the organism studied; row order is not kept.

Genes (27): ALYREF AR CCNE1 CCT4 CCT7 CD74 CDH1 CIITA CPSF6 E2F1 FBXW7 FOXP1 NLRC5 NME1 PNN RPS10 RUVBL1 SFPQ SNAI1 SNRPB SPDEF SRSF1 ST7 SUPT5H VIM WDR33 ZNF326
Column: fonc-13-1264785.nxml--PRMT5_target
Caption: histone and non-histone proteins to regulate transcriptional and post-translational cell growth pathways, respectively ( **Table 1**)  PRMT5 targetsALYREFARC-MycCANNTGCCNE1CCT4CCT7CD74CDH1CIITACPSF6E2F1FA genesFBW7FOXP1IFI16 (IFI204)Mxi1NLRC5NM23p53PNNRPS10RUVBL1SFPQSm proteinsSNAIL1SNRPBSPDEFSRSF1ST7SUPT5HVIMWDR33ZNF326

Paper: PMC10546069
